Gene lists read by software from the paper's tables and supplementary files (Rummagene). Names were converted to human gene symbols, whatever the organism studied; row order is not kept.

Genes (15): IGFBP2 SYK PDCD4 VHL INPP4B RBM15 DVL3 CHEK2 GAB2 SRC MAPK9 GATA3 FOXM1 ITGA2 BCL2
Column: NIHMS586714-supplement-1.pdf-4-Discriminators_for_cluster_C
Caption: (t-test P < 2.2e-16, n=206 matched protein:mRNA pairs) and within particular diseases (Fig. 1a, **Supplementary Fig. 1, Supplementary Data 1,2**)

Genes (25): RABEP1 SLC39A6 SPOPL SCGB2A2 TRPS1 ABCC11 ZNF552 HKDC1 PRLR TFAP2B ESR1 GFRA1 GATA3 LMX1B NAT1 PIP WWP1 TBC1D9 ANKRD30A XBP1 SCUBE2 ADIPOQ AMN CILP PDCD4
Column: NIHMS586714-supplement-1.pdf-10-Unnamed_0
Caption: (t-test P < 2.2e-16, n=206 matched protein:mRNA pairs) and within particular diseases (Fig. 1a, **Supplementary Fig. 1, Supplementary Data 1,2**)

Genes (25): WWP1 GATA3 AMN MYB PRLR XBP1 TRPS1 ZNF552 ESR1 ABCC11 TBC1D9 RABEP1 FOXA1 ANKRD30A GFRA1 NAT1 LMX1B MAGED2 HKDC1 DCPH1 FAM234B SPOPL SLC39A6 GSTP1 PSAT1
Column: NIHMS586714-supplement-1.pdf-10-Unnamed_1
Caption: (t-test P < 2.2e-16, n=206 matched protein:mRNA pairs) and within particular diseases (Fig. 1a, **Supplementary Fig. 1, Supplementary Data 1,2**)

Genes (22): BCAM PRMT2IP UPK3B KLHL14 LYPD1 CLDN6 HDAC7 APOA1 KCNK15 CLDN16 NPR1 ZNF503 RBM38 WT1 NR2F6 SOX17 LRRTM1 PRKCI IRF2BPL MEIS1 PAX8 MUC16
Column: NIHMS586714-supplement-1.pdf-10-Unnamed_3
Caption: (t-test P < 2.2e-16, n=206 matched protein:mRNA pairs) and within particular diseases (Fig. 1a, **Supplementary Fig. 1, Supplementary Data 1,2**)

Genes (22): HNF4A KRT20 REG3A CDX2 RPL21 FABP1 QKI MUC17 DEFA6 SLC26A3 MEP1A ZG16 SPINK4 GPA33 CDX1 PHGR1 LGALS4 MUC2 CDH17 REG4 CLCA1 NOX1
Column: NIHMS586714-supplement-1.pdf-10-RBN_clusters
Caption: (t-test P < 2.2e-16, n=206 matched protein:mRNA pairs) and within particular diseases (Fig. 1a, **Supplementary Fig. 1, Supplementary Data 1,2**)

Genes (25): PSME4 CLEC18B F11R KRT7 GGCT RAB25 ELF5 PAX8 SLC5A6 CDC42SE1 SMARCD2 GAL3ST1 ALDH3B2 GATA3 HBA1 ESRP1 TFAP2C NECTIN4 VGLL1 MASP1 GTPBP4 CST3 GRHL1 GRHL2 HKDC1
Column: NIHMS586714-supplement-1.pdf-10-Unnamed_4
Caption: (t-test P < 2.2e-16, n=206 matched protein:mRNA pairs) and within particular diseases (Fig. 1a, **Supplementary Fig. 1, Supplementary Data 1,2**)

Genes (25): SFTPA1 GBP6 SACK1A FOXE1 FGFBP1 MALL SPRR1B LAMP3 SFN GPR87 BAIAP2L1 IL36RN SFTPB SCEL ROS1 GRIK3 PERP B3GNT5 GNA15 SERPINB3 LAD1 LAMB3 TMPRSS11E KLF5 KRT6A
Column: NIHMS586714-supplement-1.pdf-10-Unnamed_5
Caption: (t-test P < 2.2e-16, n=206 matched protein:mRNA pairs) and within particular diseases (Fig. 1a, **Supplementary Fig. 1, Supplementary Data 1,2**)

Genes (25): SLC28A1 ENPEP SLC22A2 SLC17A4 ACSM2B IGSF9 ACAD11 BHMT SLC22A12 SLC17A3 SLC3A1 ESRP1 GLYAT CUBN SLC22A11 GRHL2 EPB41L4B NAT8 SLC6A13 SLC13A1 AGXT2 EPN3 FXYD2 ACSM2A UGT2A3
Column: NIHMS586714-supplement-1.pdf-10-Unnamed_6
Caption: (t-test P < 2.2e-16, n=206 matched protein:mRNA pairs) and within particular diseases (Fig. 1a, **Supplementary Fig. 1, Supplementary Data 1,2**)

Genes (25): ESRP1 EPCAM NCAN SPINT1 RIPK4 EVPL GRB7 SACK1H FUT1 PRSS8 ARHGEF5 HOOK1 KRT18 BAIAP2L1 CLDN4 SPINT2 DSG2 AP1M2 KRT8 GFAP PMP2 HEPACAM APC2 ELF3 OLIG2
Column: NIHMS586714-supplement-1.pdf-10-Unnamed_7
Caption: (t-test P < 2.2e-16, n=206 matched protein:mRNA pairs) and within particular diseases (Fig. 1a, **Supplementary Fig. 1, Supplementary Data 1,2**)

Genes (24): PIK3CA MUC16 HRNR CSMD3 DNAH9 PCDH15 LRP1 ADGRV1 TP53 TTN MAP3K1 PBRM1 CSMD2 CDH1 APC ARID1A ANK2 FAT1 SETD2 FBN2 PTEN VHL SI MUC17
Column: NIHMS586714-supplement-1.pdf-12-Unnamed_0
Caption: (t-test P < 2.2e-16, n=206 matched protein:mRNA pairs) and within particular diseases (Fig. 1a, **Supplementary Fig. 1, Supplementary Data 1,2**)

Genes (25): PCDH15 FLG PBRM1 ADAMTS12 MUC17 PIK3CA TTN DNAH5 ZNF804A VHL CDH10 LRP1B PLEC TP53 KRAS MAP3K1 FRAS1 CSMD3 GATA3 MUC16 SYNE1 CDKN2A FBN2 USH2A APC
Column: NIHMS586714-supplement-1.pdf-12-Unnamed_1
Caption: (t-test P < 2.2e-16, n=206 matched protein:mRNA pairs) and within particular diseases (Fig. 1a, **Supplementary Fig. 1, Supplementary Data 1,2**)

Genes (25): MKI67 NUP98 PTEN MDN1 WDR87 LRRFIP1 CSDE1 GIGYF2 MUC5B GEN1 SMG1 GOLGA4 WDFY4 TAF1 RPL22 PIK3R1 CTNNB1 CTCF PPIG ARID5B PIK3CA ARID1A FBXW7 RGPD3 ZFHX3
Column: NIHMS586714-supplement-1.pdf-12-Unnamed_2
Caption: (t-test P < 2.2e-16, n=206 matched protein:mRNA pairs) and within particular diseases (Fig. 1a, **Supplementary Fig. 1, Supplementary Data 1,2**)

Genes (23): VHL MUC4 TTN KRAS NOTCH1 FLG PTEN TP53 CTNNA2 KMT2C CDKN2A FAT4 PCDH11X TCHH MUC16 PCLO SDK1 SYNE1 PIK3CA CTNND2 ARID1A SPTA1 PBRM1
Column: NIHMS586714-supplement-1.pdf-12-Unnamed_3
Caption: (t-test P < 2.2e-16, n=206 matched protein:mRNA pairs) and within particular diseases (Fig. 1a, **Supplementary Fig. 1, Supplementary Data 1,2**)

Genes (24): TCF7L2 AXIN2 SMAD2 ACVR2A APC PRDM2 FAT4 HYDIN FAT2 EVC2 PTEN COL6A3 DNMT1 SEC63 SACS FBXW7 TECTA KRAS ATP10A TGFBR2 VHL SMAD4 GRIK3 NRAS
Column: NIHMS586714-supplement-1.pdf-12-RBN_clusters
Caption: (t-test P < 2.2e-16, n=206 matched protein:mRNA pairs) and within particular diseases (Fig. 1a, **Supplementary Fig. 1, Supplementary Data 1,2**)

Genes (25): CDH18 ZNFX1 GRID1 NPAP1 ASTN2 KRAS VHL NLRP5 CSMD3 DPP10 APC COL3A1 PTEN COL5A1 RP1 ZNF804A FAT2 PAPPA PKHD1 KDR N4BP2 MAP3K1 ATP8A2 CDH10 TP53
Column: NIHMS586714-supplement-1.pdf-12-Unnamed_4
Caption: (t-test P < 2.2e-16, n=206 matched protein:mRNA pairs) and within particular diseases (Fig. 1a, **Supplementary Fig. 1, Supplementary Data 1,2**)

Genes (24): USH2A TP53 FAM135B CDH10 MUC16 TTN ZNF536 KEAP1 ZNF804A SI CDKN2A ZFHX4 NAV3 PCDH11X PCLO XIRP2 RYR2 NOTCH1 VHL CSMD3 PAPPA2 COL11A1 FAT1 LRP1B
Column: NIHMS586714-supplement-1.pdf-12-Unnamed_5
Caption: (t-test P < 2.2e-16, n=206 matched protein:mRNA pairs) and within particular diseases (Fig. 1a, **Supplementary Fig. 1, Supplementary Data 1,2**)

Genes (25): ZFHX4 SETD2 MUC16 PTPRD FLG GATA3 SPTA1 FAT1 RYR2 LRP1B PIK3CA RELN BAP1 TTN TP53 CSMD3 KRAS ADGRB3 CDH10 PBRM1 APC RB1 MUC4 VHL PIK3R1
Column: NIHMS586714-supplement-1.pdf-12-Unnamed_6
Caption: (t-test P < 2.2e-16, n=206 matched protein:mRNA pairs) and within particular diseases (Fig. 1a, **Supplementary Fig. 1, Supplementary Data 1,2**)

Genes (26): PIK3CA TENM1 CDH10 CSMD3 PIK3R1 PTEN ADGRG4 GATA3 FBXW7 ZNF804B FUT1 ADGRB3 FMN2 FAT4 VHL CSMD1 TNR TP53 BIRC6 APC EGFR KRAS LRP1B FAT1 PBRM1 KEL
Column: NIHMS586714-supplement-1.pdf-12-Unnamed_7
Caption: (t-test P < 2.2e-16, n=206 matched protein:mRNA pairs) and within particular diseases (Fig. 1a, **Supplementary Fig. 1, Supplementary Data 1,2**)

Genes (22): PAPPA2 COL11A1 NAV3 ZFHX4 PCDH11X FAM135B XIRP2 TTN LRP1B CSMD3 CDH10 NOTCH1 FAT1 USH2A RYR2 SI ZNF536 KEAP1 CDKN2A PCLO ZNF804A MUC16
Column: NIHMS586714-supplement-1.pdf-13-Cases_with
Caption: (t-test P < 2.2e-16, n=206 matched protein:mRNA pairs) and within particular diseases (Fig. 1a, **Supplementary Fig. 1, Supplementary Data 1,2**)

Genes (25): ZG16 SLC26A3 MUC2 CDH17 GPA33 DEFA6 CDX2 CLCA1 NOX1 RPS3A REG4 PHGR1 MUC17 RIMKLB ITLN1 TRABD2A MEP1A FABP1 MUC12 EPS8L3 CDX1 LGALS4 KRT20 REG3A SPINK4
Column: NIHMS586714-supplement-1.pdf-24-Unnamed_0
Caption: (t-test P < 2.2e-16, n=206 matched protein:mRNA pairs) and within particular diseases (Fig. 1a, **Supplementary Fig. 1, Supplementary Data 1,2**)

Genes (25): MIEN1 CLTC PSMD3 WIPF2 CASC3 CDK12 CREB3L4 SERHL2 PGAP3 ORMDL3 ABCC11 MUCL1 CYB561 MED1 SCGB2A2 ERBB2 MIA3 SEC16A MED24 GRB7 ZNF652 PNMT NUFIP2 STARD3 MSL1
Column: NIHMS586714-supplement-1.pdf-24-Unnamed_1
Caption: (t-test P < 2.2e-16, n=206 matched protein:mRNA pairs) and within particular diseases (Fig. 1a, **Supplementary Fig. 1, Supplementary Data 1,2**)

Genes (24): CLDN4 DSG2 ARHGEF5 GFAP GRB7 SPINT2 TMEM184A LANCL2 PMP2 KRT18 HEPACAM SEC61G KIAA1217 FEZ1 KRT8 ELF3 SPINT1 NIPSNAP2 GAP43 OLIG2 NCAN AP1M2 PRSS8 HOOK1
Column: NIHMS586714-supplement-1.pdf-24-Unnamed_2
Caption: (t-test P < 2.2e-16, n=206 matched protein:mRNA pairs) and within particular diseases (Fig. 1a, **Supplementary Fig. 1, Supplementary Data 1,2**)

Genes (25): PSMD3 VOPP1 CD99 SLC38A5 SEC61G PARD6B ZBTB44 ACTB PDGFRA F3 PLA2G2A GNA12 PMEPA1 STARD3 RUBCNL HGSNAT HEPH TNC EMILIN1 NT5E CALM1 DSE GAP43 S100B FEZ1
Column: NIHMS586714-supplement-1.pdf-24-Unnamed_3
Caption: (t-test P < 2.2e-16, n=206 matched protein:mRNA pairs) and within particular diseases (Fig. 1a, **Supplementary Fig. 1, Supplementary Data 1,2**)

Genes (26): ORMDL3 PSMD3 STAT6 LFNG MPZL2 NIPSNAP2 KIAA1217 FAIM2 RHEX MIEN1 WDR91 ERBB2 CCT6A CASC3 LANCL2 DCTPP1 IL1R1 CHCHD2 SLC26A9 RIPK4 ALPL HOOK1 PPP2R3A STARD3 ST6GALNAC4 PGAP3
Column: NIHMS586714-supplement-1.pdf-24-Unnamed_4
Caption: (t-test P < 2.2e-16, n=206 matched protein:mRNA pairs) and within particular diseases (Fig. 1a, **Supplementary Fig. 1, Supplementary Data 1,2**)

Genes (25): GJA5 COL14A1 LMOD1 ACTA2 COL15A1 HMCN1 SLIT3 MIEN1 TNXB SEC61G TAGLN PGR IGF1 HSPG2 PSMD3 CNN1 SYNPO2 ADH1B PPP1R12B CPXM2 AOC3 ADGRA2 IL1R1 MYH11 MYLK
Column: NIHMS586714-supplement-1.pdf-24-Unnamed_5
Caption: (t-test P < 2.2e-16, n=206 matched protein:mRNA pairs) and within particular diseases (Fig. 1a, **Supplementary Fig. 1, Supplementary Data 1,2**)

Genes (25): LTBR CXCL1 ORMDL3 AHNAK2 SPRR1B CTSC SERPINB4 NIPSNAP2 A4GALT TYMP FOSL2 RHBDF2 GNA15 S100A8 SOCS3 RAB38 CXCL5 PGAP3 CYP24A1 EHBP1L1 SERPINB3 RIPK4 DUSP7 IMPA2 SPRR2D
Column: NIHMS586714-supplement-1.pdf-24-Unnamed_6
Caption: (t-test P < 2.2e-16, n=206 matched protein:mRNA pairs) and within particular diseases (Fig. 1a, **Supplementary Fig. 1, Supplementary Data 1,2**)

Genes (25): FAM3D REG3A RESF1 CCL5 STARD3 PHGR1 PGAP3 ERBB2 LANCL2 MEP1A SPINK4 NOX1 ZG16 IGF1 REG4 FABP1 SLC26A3 LGALS4 PSMD3 KRT20 ESR1 NOS2 CLCA1 MIEN1 CEACAM7
Column: NIHMS586714-supplement-1.pdf-24-Unnamed_7
Caption: (t-test P < 2.2e-16, n=206 matched protein:mRNA pairs) and within particular diseases (Fig. 1a, **Supplementary Fig. 1, Supplementary Data 1,2**)

Genes (25): ISL1 KRAS EVC CAP2 EVC2 BCR VHL ROBO1 AIM2 MARCHF10 GPC6 EDNRB HYDIN KIRREL3 NUTM2F REV3L KRIT1 TGFBR2 TCF7L2 IQCB1 TBC1D22A RUVBL1 APC THBS1 FBXW7
Column: NIHMS586714-supplement-1.pdf-26-Unnamed_0
Caption: (t-test P < 2.2e-16, n=206 matched protein:mRNA pairs) and within particular diseases (Fig. 1a, **Supplementary Fig. 1, Supplementary Data 1,2**)

Genes (25): LRP1B MAP3K10 FRAS1 DST APC ZNF384 NF1 DNAH10 NAV3 ANK2 PTEN RYR1 RUNX1 ARHGEF25 CUBN HERC2 ZC3H7A CSMD2 RIMS2 DNAH9 TRRAP EPB41 VHL TP53 KRAS
Column: NIHMS586714-supplement-1.pdf-26-Unnamed_1
Caption: (t-test P < 2.2e-16, n=206 matched protein:mRNA pairs) and within particular diseases (Fig. 1a, **Supplementary Fig. 1, Supplementary Data 1,2**)

Genes (25): KRAS PBRM1 EGFR LGSN HCK MDN1 RBBP8 CDKN2A SERPINI1 SCNN1G SETD2 HMCN1 VHL PIK3CA ARID1A DNAH10 WNT2 SLCO6A1 CUBN CACNA1E BLTP1 MYSM1 PCSK6 OR9G1 OBSCN
Column: NIHMS586714-supplement-1.pdf-26-Unnamed_2
Caption: (t-test P < 2.2e-16, n=206 matched protein:mRNA pairs) and within particular diseases (Fig. 1a, **Supplementary Fig. 1, Supplementary Data 1,2**)

Genes (25): ZNF546 MAP2 TGFBR2 PITPNM1 DNAI4 OR56A1 FASN OR1C1 ZNF235 CWH43 PTEN PPP1R13B ZNF835 PRF1 TRIM71 PPARGC1B NLRP13 DOCK5 ATXN2 KHDRBS2 TOP3A NLRP4 EGFR GALNT14 SLC6A4
Column: NIHMS586714-supplement-1.pdf-26-Unnamed_3
Caption: (t-test P < 2.2e-16, n=206 matched protein:mRNA pairs) and within particular diseases (Fig. 1a, **Supplementary Fig. 1, Supplementary Data 1,2**)

Genes (26): ZNF749 ARID1A ARMC9 SIPA1L2 TTC3 COL27A1 FAM135B TRPM6 DOP1B CHST9 ZFAT NECTIN4 TNRC6A ZFYVE1 AGO3 TRIM23 CDH4 CMYA5 DOCK5 UGT2A1 SCN8A MAN2C1 ST6GALNAC4 ZNF429 PTEN TTC16
Column: NIHMS586714-supplement-1.pdf-26-Unnamed_4
Caption: (t-test P < 2.2e-16, n=206 matched protein:mRNA pairs) and within particular diseases (Fig. 1a, **Supplementary Fig. 1, Supplementary Data 1,2**)

Genes (24): PCDH11X FAM171B PRDM14 ERBB4 PREX2 PLPPR4 SLC17A8 ZIM3 ROBO4 ZDBF2 PCDHGA6 FAT3 ASPM TPO KCND3 SEMA5B SGIP1 CHRM3 NALCN VCAN BRCA2 USP6 TRPA1 C10orf90
Column: NIHMS586714-supplement-1.pdf-26-Unnamed_5
Caption: (t-test P < 2.2e-16, n=206 matched protein:mRNA pairs) and within particular diseases (Fig. 1a, **Supplementary Fig. 1, Supplementary Data 1,2**)

Genes (24): ADAMTSL3 OR4A5 MAP3K1 AHI1 ANKIB1 VIRMA IL1RAPL1 DNMT3A TUT7 APPBP2 HACE1 ATP10A CDH8 ALMS1 PCDH11X CSMD3 TPO LRP1B NOTCH1 CNST HINFP IQGAP1 EP300 TRHR
Column: NIHMS586714-supplement-1.pdf-26-Unnamed_6
Caption: (t-test P < 2.2e-16, n=206 matched protein:mRNA pairs) and within particular diseases (Fig. 1a, **Supplementary Fig. 1, Supplementary Data 1,2**)

Genes (25): SLITRK4 APC SLC9A2 TEX55 MET TMC7 DNAJC6 GATA3 SLC6A14 SLC4A3 WDR70 ZNF257 ITGA7 POLK HNRNPU THSD1 EML4 ZNF282 RGPD3 KRAS BRD8 DCAF8L1 ARMC5 MAGEB6 ZNF425
Column: NIHMS586714-supplement-1.pdf-26-Unnamed_7
Caption: (t-test P < 2.2e-16, n=206 matched protein:mRNA pairs) and within particular diseases (Fig. 1a, **Supplementary Fig. 1, Supplementary Data 1,2**)

Paper: PMC4109726
